Paper: PMC8533925
Source: Rummagene, which extracts columns of genes from supplementary tables. Genes are given as human symbols even where the study used another organism, and not in the table's order.

Column: cancers-13-05072.nxml--Name
Caption: Human primer list (**Table 1**)  Human primer listperiostin exon 21periostin exon20/22GAPDHITGAVITGB3ITGB5COL3A1COL5A3LOXCXCL12CSF1IL-17ACCL2S100A3S100A4IL-33IL-34E-cadherinN-cadherinVimentinTwistSnail 1Snail 2Zeb 1Zeb 2iNOSIL-1bIL-12aCD206CD163Fizz1
Genes (16): CCL2 CD163 COL3A1 COL5A3 CSF1 CXCL12 GAPDH IL17A IL34 ITGAV ITGB3 ITGB5 LOX MRC1 S100A3 S100A4
